Gene lists read by software from the paper's tables and supplementary files (Rummagene). Names were converted to human gene symbols, whatever the organism studied; row order is not kept.

Genes (8): SLC6A15 IARS1 IL4I1 SLC7A8 SLC16A10 SLC6A19 SLC38A2 SLC6A14
Column: FEB4-14-1116.nxml-Table_4-Unnamed_0

Paper: PMC11216934
